Source: Rummagene, which extracts columns of genes from supplementary tables. Genes are given as human symbols even where the study used another organism, and not in the table's order.

Genes (168): NQO1, A2M, PRELID3B, SCAMP1, ARID5B, RAB5C, ARFGEF2, DHX36, DYRK1A, APLP2, TTC28, VTI1B, SF3B1, GPRC5A, CYTH3, HNRNPK, HMGA2, GALNT2, PEX14, ZNF827, RAP1B, FOXQ1, CAB39, DSP, PAM, FOXG1, CPSF6, CYP8B1, ZZZ3, IGDCC3, FOXE1, PIK3C2A, ABI2, PIM2, AKTIP, STARD7, P4HB, TXNL1, CNTN5, TGFB2, RAB8B, SLC35F5, AASDH, CYP7A1, PNPLA8, NR1D2, ARL8B, TMEM50A, AKT1, TERT, WDR33, PANK2, YME1L1, KXD1, YY1, CTTNBP2, PSEN1, AGO2, LGSN, TGFB1, CLIC1, KCNJ6, MLF1, VPS37B, CYP20A1, IQCJ-SCHIP1, TENT2, LAMTOR1, NT5E, PTPA, GAB1, CRIM1, PRKAR1A, TRIM2, NCAPD2, SETD5, CRKL, KMT2A, TNFAIP3, C2CD3, ITCH, KIF21B, EPB41L3, H1-0, SEC24B, ANKRD52, RCC2, SERINC1, WIPF1, RPS7, CELF4, ZNF706, PIK3CA, MCM6, TRIM8, YEATS2, KDM6A, RDH11, DCTPP1, RFC5, PRRC2C, PPP4R3A, APBB2, ZNF592, EIF6, CDKN2AIP, CACNG8, PPARGC1B, MYRF, IGF1R, R3HDM4, SCHIP1, ZNF609, RABGAP1, DNAJA2, CSNK1G1, PGPEP1, ZBTB38, HIPK3, HERPUD1, SPA17, SLC6A6, PRKD2, GRPEL1, JMJD1C, ARHGEF7, NDST1, VIRMA, LDHA, LUC7L2, NDUFS1, ZNF207, GPBP1, DPY19L3, OAZ1, AUP1, UBR3, CDK6, CHD3, UGCG, FOXP2, ADA, ALKBH5, HIPK1, CAP1, ESYT2, B4GALT6, ADAM10, SLC38A2, LMNB2, MNT, GIT2, WTAP, JAK1, ELF1, MORF4L2, ARGFX, BCL9L, SYNE1, HAUS3, AGFG1, REST, CAPRIN2, PCDHGA1, YY1AP1, FRY, NTN1, ACACA
Column: 41416_2026_3521_MOESM2_ESM.xlsx-hsa-miR-422a-Gen

Genes (713): TAOK1, LIN54, CDC37, ATP6V1B2, NBEAL2, XKR4, VPS35, CHD7, UBE2E1, CXCL8, ADAM22, CDC27, UBE2H, JDP2, ITPRID2, VPS45, ZNF557, P3R3URF-PIK3R3, SELENOT, GOLGA3, KCNF1, IL1RAP, ADAM15, RPS9, SESN1, NADSYN1, DAZAP2, MMS19, TBL1XR1, RILPL2, NRDC, TAX1BP1, ZNF12, ZC3H14, LRIG2, OSER1, GRM5, RBM3, TJP1, DSP, MED15, INTS2, MCM2, NPTXR, LMO4, ZFX, RAD21, ONECUT2, USP19, SRSF3, RASSF5, ZFAND5, LIN7C, LRRC58, CBFA2T2, CCND2, TMEM168, CALM2, GNE, APPBP2, GRIA2, ELP2, ELAVL2, ADIPOR2, MAT2B, ARIH1, TRDN, ALDH5A1, TCP1, ATXN1L, YWHAZ, MANBAL, PAFAH1B1, GINM1, GAPVD1, LRP1, SCN2A, TRA2A, BCL9, JARID2, MAST2, RMND5A, PPP4R1, FLNA, SLC22A15, FYTTD1, MINK1, CASD1, KBTBD2, ADGRL1, QSER1, UBE3C, FOXK1, SH3PXD2B, FBXL14, LATS2, ATRN, AKAP1, USP11, OGDHL, KMO, NCKAP1, KIF13A, MED12L, KCNJ6, DIAPH1, TOMM40L, PCDH9, CYP4F11, RNF145, AQP9, MAPT, PURA, STMP1, UBR5, TRAP1, QTRT1, SLC39A9, VPS4A, SYNE2, PCMT1, OLFM3, CPD, ZNF460, BCAT1, IRF2BPL, SYMPK, MDFIC, CMIP, GIGYF2, DIDO1, PEX13, ATP11A, TXNRD1, PPFIBP1, CREB1, DOCK4, RSF1, ARFGEF2, PRKCSH, SPINT2, CAMTA2, MED13, ARPC2, ZBTB43, ACADVL, PPM1B, SRRT, BHLHE41, ARID4B, PCBP1, HIF1A, EPC2, MSI1, SBNO1, TNRC6C, TIGD2, EIF3M, CFL1, RAMP1, DSTN, RFWD3, PAK3, DCAF8, SERPINH1, MYZAP, CSNK1A1, WIPF2, EEF2, NEGR1, CD46, ABL2, KDM2A, DOK6, RPL4, AHSA1, SMIM13, TACO1, ELAVL1, EP300, EFCAB11, NCOA3, STARD7, MTRF1, UBFD1, MAP3K9, MCUR1, HMGN3, SNRK, DDX42, CRTAP, CENPL, TRMT112, DDX39B, ATP5F1B, REV3L, PAX9, TBC1D23, AP1AR, ROCK1, JUP, MAGED2, LAMA5, FAT1, RIMS1, EGFR, LIN7A, TBC1D10B, ARGLU1, MYCBP2, COG2, MYORG, ZMYM5, CRYZL1, EMP2, SMAD4, FAM120A, FAM168A, RCC2, PARD6B, VSTM2A, PLP1, HSPA5, CS, CEMIP2, ATP8A2, NSUN5, CALM1, ZRANB2, ZNF770, RPL3, PLEC, ZNF367, SZRD1, KMT2E, ABHD3, GTPBP10, ABHD2, ANP32E, ZC3H13, FOXP1, USP35, PRPF8, SOD2, TRIM72, MRPL1, SLC2A1, ITM2B, NDUFB10, BMP2K, DENND4B, RFX3, MT-ND6, ATP2B2, GPR155, ARHGAP26, PPP2R1A, TAF4, PPP3CA, IRF9, MAPKBP1, ZCRB1, NACC1, UBE2D3, COL23A1, LYSMD3, SASH1, ZNF644, PEG10, EEF2K, GPRC5B, ATF7IP, PUM1, DDX24, PHF6, OR3A1, CLDN11, ASB6, DUSP16, MOSPD1, DOP1B, EFNA1, PTPRF, NONO, FBN2, NAA30, MRPS35, GRPEL2, ZNF385B, INPP4A, APC, APEX2, KDM7A, STMN4, TTLL12, SOCS7, FBXO41, KDM4A, TDP2, CNTROB, NBDY, METTL17, EFNA3, CHIC2, LDHB, STK24, SIGMAR1, RNF144A, RPS13, APH1A, TENM3, FN1, NLGN4X, TMEM135, MTF2, TATDN1, USO1, RBPJ, AREG, SLC25A1, SPIN1, TMEM41B, FBXO45, TOB1, FCN2, STIM2, SUGT1, BHLHE22, CKMT2, SMG1, AGBL5, LRCH1, NAA25, SLC2A12, OAZ1, PGBD4, CDK6, FSCN1, UBE2R2, HMGCS1, ZNF267, RACK1, USP6, SLC5A3, TRIM25, NRCAM, THAP12, KPNA4, CCND1, BCL2L11, PDP2, CAP1, RIF1, REPS1, ARL8B, FUBP1, RGS1, MSL2, PRPF3, NWD2, CYP1B1, TET3, SEPTIN2, ISOC1, UQCRC1, TRIM2, GEMIN4, FTH1, GTPBP2, SHOC2, SEC24A, PPP1CC, SMTN, GFOD1, RANBP2, BBX, PSMD7, GPATCH8, UBE2E2, GRINA, PTPRJ, CNTNAP5, BTBD2, TAMM41, PRLR, ABCC1, PISD, FLII, HIPK3, TBC1D9, EIF6, FNDC3B, CTDSPL2, DNAJC2, SUPT6H, MTA2, LRP1B, SLC20A1, MTMR6, PLCXD2, ZMYM4, PRCP, UBR4, USP48, KIFAP3, TCF3, ADGRL2, SIPA1L1, ATF3, CCPG1, C5orf24, EIF4G1, ERCC6L2, PEA15, LONRF1, YPEL5, SNX12, AP1G1, SPRY2, TNIP3, WEE1, SLC25A5, MCL1, OIP5, FDXR, LMX1B, ASAP2, NRAS, ANKIB1, NR1D2, AKAP11, RRP8, DCLK1, PBX1, PCF11, DIP2B, PPP2CB, NREP, CNEP1R1, CHERP, ATP5MC1, SENP5, KMT2A, PIP4K2C, TMCC3, NPTN, YY1, CFAP97, CAPRIN1, CLTA, NAA16, NOM1, CLIP1, PTBP2, MBTD1, TTN, CDH1, SCN3A, CCNT2, ENPP4, TNRC6B, SIX4, KAZN, NOB1, FAM13C, TSPAN5, GORASP1, SORT1, OTOA, TNPO1, LRP2, SUB1, GFRA1, CSDE1, MROH6, KMT5B, MT1E, TFAP2C, SSTR1, COX7C, NUDT15, AKIRIN1, TAF13, CKS2, TOP1, DDX6, PSMD11, DDB2, UGT2B10, TRAPPC8, PFKFB3, POLR2A, GLS, EHD1, NUP155, ENTHD1, MUC5B, ZCCHC14, FAM219B, GPS2, CDCP1, DDX18, HNRNPF, PTPRD, PCDH19, AGO2, WSB1, NRBF2, KPNA3, PDS5B, PDS5A, ARFIP2, HLA-DRB1, ILF3, ABCB7, HYCC2, USP31, NDUFA1, PITRM1, DENND4C, ANKRD11, POC5, FAM120C, SLC7A5, ACTR1A, GCOM1, HSPA4, ZFY, PAMR1, IBA57, CDK19, HNRNPR, CLDND1, INPPL1, ZKSCAN1, FAM171B, HOXC11, DNMBP, APBB1, ITPRIPL2, OPRD1, RAP1B, IPO8, WDR5B, BTRC, UBQLN4, AHCY, MPPED1, PIK3R3, EMC10, ARHGEF11, ACVR2B, IFIH1, TLCD2, CYFIP2, DHX30, PPFIA3, COG5, RAPGEF6, SCD, CNN3, SLC30A5, NNAT, PWWP3B, NUFIP2, MET, GNAQ, GPR37, ATXN1, KIAA0513, ENDOV, ATP1A2, CHTOP, XPOT, MIS12, VARS1, HTR1E, SIGLEC15, RLF, RBM42, ZFP62, NDOR1, AHCYL1, PAPOLA, RFX7, NFAT5, HINT1, KLK6, AGO4, PKP4, SNAP91, AMMECR1L, SLC35E2B, JADE1, SCAF11, RAD23B, PLEKHB2, FRS2, TENM1, IL21R, ATG5, PSMG1, PICALM, CLGN, THOC5, TMED8, CD44, PPP4R2, STARD10, COG8, ETV1, MXI1, YME1L1, C8orf33, ZNF703, ATP8A1, AMOT, PRRC2C, RICTOR, MFHAS1, SERBP1, PSMG2, UPP1, BMPR2, ZBTB2, B2M, ZC3H12C, S100A11, SUGP2, CSK, ADO, PLK2, TUBA1C, SH3GL1, UBE2G1, CENPA, CNOT9, PPP3CC, POU2F1, PHLDA1, NCOA2, MAPK8, GLCCI1, MRRF, XPO1, PLCB1, CA12, WDR1, FBN1, RRP9, GTF2H1, RTL5, KMT2D, SIN3A, THRB, KLF12, EPHB1, NBAS, SYAP1, CDH18, SEC61A1, AGAP3, FGF9, ARPC5, SYT7, UROD, MRPL47, JAG2, HGH1, PTPRU, SCAF1, CCNB2, SREK1, SEC24C, TESK1, DDX5, MARCKS, NETO2, RNF11, CRK, PSAT1, SEC11C, SNRPD3, KPNA6, EPHA4, PIP5K1A, MTHFD2, UFL1, NNT, PURB, MAP7D1, CTNNA1, TRAPPC9, SPOPL, NCAPG2, RNF31, RBMS1, NSD2, GOLPH3, TRIO, GNA11, FBXW7, GPRC5A, VEGFA, CSRP1, STIP1, MCM4, JUN, GOT1L1, EBF1, NAP1L5, CAMSAP2, AFF4
Column: 41416_2026_3521_MOESM2_ESM.xlsx-hsa-miR-501-3p-Gen

Genes (1404): USP37, SKP1, CHORDC1, EHBP1L1, PDLIM5, ARFGEF2, ANKRD42, BMP7, TSC1, PWP2, CDKL5, PTP4A2, EFCAB14, FERMT2, HIPK1, PAPOLA, TMEM192, CDH8, PCDHGB5, PCDHGA6, NSD3, SF3B4, ARL6IP6, H1-4, FCF1, ERF, GIGYF2, IGF1R, MTPN, PKM, PPP1R13B, RC3H1, LARS1, GOLGA3, PRAG1, PCDHGB1, LARP1, MAP3K9, DNAJB12, TOMM20, TOP2A, ZNF772, SEC24A, MDC1, URB2, EML4, GDPD1, ZNF813, RFX7, SLC4A1, RERE, LOXL2, CYB5R5, SLC27A4, SSH1, INSR, BAIAP2L1, MBTD1, RHOBTB3, HNRNPA0, REV3L, AVL9, MYCBP2, SQLE, AKAP6, BIRC6, ARL5B, NAB1, NFE2L2, RANGAP1, TSEN2, FHDC1, OSBPL9, RPL11, GDE1, ZNF627, ENO1, UGT2B4, CDKN2A, MSANTD3-TMEFF1, NPFFR1, RBM12, TRPV2, PPP1R8, KCNA7, POLL, DCAF16, SRSF4, GSK3B, AGGF1, RRAD, CORO1C, YIPF6, SELENOI, FAM241A, COQ10B, EXOC5, ZNF609, MBD4, ERGIC2, ISOC1, SLC25A32, PDE3A, TMEM245, ZNF146, UBTF, NR1I2, NKAP, PTCD2, PRR12, TGFBR3, HEATR5A, EMSY, ZNF793, ZNF595, FZD2, ZNF491, PPAN-P2RY11, ZKSCAN4, HOXC11, EIF1B, PMAIP1, ZNF213, ANP32B, PTGES3, OGT, KPNA1, RNF214, KMT2A, KDM5C, ZC2HC1A, PURB, SSR3, ZNF576, RMND5A, TNRC18, ILF2, ESF1, MED1, TBL1X, ST3GAL1, VPS13C, LMOD3, GUCA1B, CEP350, ATP2B4, EPHB4, PPDPF, SPRED2, ENTPD1, CERS2, RBBP9, CSNK2A1, NCR3LG1, KAT6A, C5orf15, GMEB1, ORMDL2, RANBP2, CDC42SE1, NUP93, CDKL3, CTTN, AKAP11, KDM2A, HLCS, USP18, GCN1, ZNF747, BAZ2A, SLC2A3, ZNF736, ZNF503, UBE2R2, C5orf22, MAT2A, HNRNPDL, OLR1, DHCR24, ZNF708, NUP98, GATAD1, BTBD1, IDE, CPNE1, ZNF431, COTL1, AFF4, NRBP1, TRIM33, REPS1, C3orf62, COLEC12, UBXN7, MAPK3, RBM5, CXCR4, TOB2, ZNF182, ZNF385A, PELP1, OGFR, MAP2K2, MBD6, AGFG2, ARL8B, PCDHGA1, PHB2, VIRMA, ERCC6, ZNF681, GBF1, NFX1, SETD1B, URI1, MRPL22, RSL1D1, ZNF546, ZNF43, RABL6, SLC14A2, SCAF1, CBX6, LACTB2, TTC17, TRIP6, ZNF484, FGF13, RNGTT, FOSL2, PCYT1A, SP2, MT-ND4, PDCD1LG2, PFN2, UBR3, MARCKS, KMT2C, ZNF706, GNAS, NDUFV3, NETO2, SPOPL, SIX4, NUMA1, BNIP1, PIGT, PTER, C2orf68, NUFIP2, OAS2, ZNF426, ZBTB44, ZFP14, TMEM263, RICTOR, DSP, MED13L, PCDHGA5, CELF1, FXYD5, BRMS1L, QSER1, PPP2R5A, INPP5A, APPBP2, ANKRD11, CLOCK, SHCBP1, RYBP, RTL10, CEMIP2, TMEM50B, ZBED6, ZNF800, ANKRD33B, USP36, TRIP11, ADNP, ZNF138, TTI1, PSMB2, POLDIP2, MT-ATP8, SLC39A14, RBPMS, KHNYN, ATP2A2, TEAD3, MLH1, ZNF107, ZNF180, EXOC2, ZNF701, TGFBRAP1, HEXB, SF3B3, ROR2, VEGFA, UTP4, ANKRD46, CRYBG3, JDP2, NRP2, HNRNPF, IQCB1, UBE2E1, ART4, TRRAP, RAB18, POU2F1, TNRC6A, MOB1A, C19orf47, CPEB2, KMT2B, MKRN1, ZBTB38, LIN7C, RPL4, NFATC4, EFNA3, SLC10A7, C2CD5, ABHD2, ABHD17B, ZNF292, CSE1L, NFIB, ANXA11, SRRM1, PLAA, HOXC8, CIC, TJP1, HMGXB4, FAM120A, PCDHGB2, SDK2, ZNF366, LAPTM5, FLYWCH2, ETS2, OGDH, ZBED5, ZNF143, ANKIB1, PIEZO1, PIANP, ZNF878, SUPT16H, KIF21A, UTP14A, XRCC5, ANKAR, TRIB1, DIP2B, ZNF384, THUMPD1, ATG12, LRPPRC, OR7G1, H3C7, SEC16A, KLHL20, YIPF4, TPBGL, PCDHGB6, CLDND1, SHOC2, MRPS7, PRDX1, TAOK1, SPRING1, CDK12, FAM120AOS, ZNF117, LURAP1L, ATF4, BAHD1, MTF2, MPC2, MVD, CBX5, BRK1, CXXC5, RAB5C, CPSF7, CD4, TFCP2, FOXK2, RBM38, CNOT11, PHF12, TOR1AIP2, SMAD5, PCDHGA3, LMNB1, UBA6, TMEM154, MIMS1, PRMT9, ZNF556, RAB8A, SON, ZMIZ2, CPSF6, CS, RAI1, VCP, RAB13, SHC1, TMCC1, CARHSP1, CDC42BPA, LATS2, PUM2, R3HDM2, PTAR1, NMT1, ZBTB18, PCDHGA12, ATG7, PCDHGA11, SH3PXD2A, HUWE1, PCDHGC4, ETV1, BTD, ASMTL, PPP4C, VHL, DNASE2, HIPK3, TTBK2, IPO8, DNAJA2, EHMT2, MAML2, GRHL1, MANEAL, FOXJ2, TMED7-TICAM2, SRRM2, ZNF677, HP1BP3, NHLRC2, RSPRY1, PCNX3, DENND2C, PLAG1, TPP1, MAP4K2, HNRNPU, CKAP2L, GRK3, SNX11, CCNT2, TMEM69, MARK3, SPTAN1, PPA1, DNMBP, RELCH, PKP3, WIZ, METTL5, PPM1G, MYOF, TET2, DCBLD2, ZNF33A, XPR1, ZNF678, RPS14, MTERF1, PRRC2B, XPO4, PYCARD, AKT1S1, ADAM10, MSL1, SYNPO2L, ERRFI1, HSPB8, EIF1, PCNX1, COA7, GPR161, GMIP, CKAP5, DAP3, PNPLA4, MYPN, PPP1R10, WDR91, NUCB1, EDEM3, SBNO1, BORCS7, NOA1, NPTN, GLS, WBP2, CD200R1, FBRS, MBNL3, MT-ND5, BUB3, VPS4B, PAQR3, FSTL5, XPNPEP3, REL, CYFIP2, CNOT4, PCDHGC5, MPHOSPH10, MMD, MAP2K1, LRRC42, GAS1, ZNF791, HEATR1, STAMBP, ASB6, CCR7, YWHAB, ZC3HAV1, CCS, RNF40, ZNF676, GPR156, DUSP4, EIF3H, TMC5, SULF2, GSTO1, ZNF254, LAMC1, QRSL1, ANXA6, ZNF92, PJA2, DYRK1A, PAF1, LTAP1, TRIM24, ZFPL1, SETD5, NUCLEOLIN, DFFA, PAX5, GGCX, PLK2, MT-CO1, PGBD1, ZNF587B, TM2D3, CLN8, ALDOA, SREBF2, ARPP19, OCRL, TUT4, BTG3, ANO6, B4GALT6, ZHX3, ARL4C, RGS16, CANX, NADK, SLC38A2, RAF1, PCBP1, TLK1, FOXN2, ADCY9, PIK3R1, POMK, NAV2, POLE, CNOT6, SLK, TUBB, THAP8, LYSMD1, DLGAP4, PAN2, GRAMD1A, PAXIP1, GRSF1, TMSB10, MDM4, POC1B-GALNT4, FBXO11, TM9SF2, ZNF669, TYMS, PSMB9, PSAT1, NIN, LARP4B, LATS1, DIPK2B, TAB2, ATRX, PCNP, SYNCRIP, ODC1, TGIF2, ZNRF2, RIMOC1, EFNA1, VAMP2, ATE1, RTTN, FAHD1, ZNF8, ATAD2, ZNF485, UTP6, MKNK2, TICAM1, HOXB13, MAP7D2, SYNRG, ANKDD1A, GSE1, ZFAND3, RASSF5, TACC3, GRK2, FANCF, BET1, TCF23, CKAP2, ZFR, TPGS2, ERGIC1, DENND6A, ZDHHC3, CLIP3, SLC25A45, HERC4, WBP11, HS6ST2, OR9A4, ETNK1, YTHDF3, SCAF4, FAH, NRN1, BCL6, PIGB, DCP1A, CALR, PLIN3, NXF1, MAPKAPK5, TRAM2, FBXO33, SHH, JMY, CMTR2, PTCH1, TFAP2C, CD44, NRP1, MIOX, ZBP1, BLTP2, EPSTI1, MSRB3, ZNF432, BUB1, AFTPH, IL6R, GTF3C4, EIF2B1, JADE2, MKI67, RNF138, CSNK1G1, TXN, MINDY1, RGS2, ALG10B, IKZF2, ZNF253, NUCKS1, PIP4K2A, ASH1L, NCOR1, SORBS3, PCDHGB3, SOCS5, HASPIN, EPS15, TUBB4B, ZMYM1, MAP3K2, C6orf132, RSU1, RABGAP1, FGD6, MACC1, UVRAG, DDX23, CLPP, MAP1A, ONECUT2, DNTTIP1, CHD4, RPL32, BBX, RORA, KLF9, KMT2E, WDR1, KPNB1, RBPJ, RSF1, CASP2, EHD4, TTC1, KLF10, FBXL13, PDE4B, SH2B3, PPIP5K2, NR2F6, PPP4R3A, CNOT7, ITPRID2, ATF7IP, STC2, TRIM37, SMIM13, KDELR1, USP34, FAT1, KEAP1, PAFAH1B2, RRAGC, BMPR2, PCDHGC3, MRPL47, MAN1A2, TEAD1, MDM2, SLC38A5, YLPM1, STK4, IFI30, UBE4A, COPB1, PSMB4, DYNC1LI1, RPP14, COL1A1, GMPS, STARD4, WEE1, MFAP1, USP22, APLN, IGF2BP2, SLC25A13, KMT2D, CCT3, FBXO42, ZNF24, SRSF1, UBR7, FOXK1, RAB33B, GARS1, CHAF1B, POFUT1, PRKN, HSPA5, COL12A1, TES, CNOT12, RPS6KA1, ACVR2B, DTX3L, CACNG8, WASHC5, DUSP22, VPS35, MSI2, MAN1A1, SLC38A7, AK4, GNB1, DIMT1, FNIP1, GXYLT1, CHD9, CEP68, BCAS3, PCDHGB4, TRAT1, ZWILCH, UHMK1, GAN, BPIFA2, ZNF85, G3BP1, GSTK1, ATXN2L, MED14, AGO2, ESS2, CACNG1, BTBD3, FCHSD2, DUSP5, ZNF567, TACR2, KANSL1, TCF4, NAA50, ERCC6L, MAZ, PRPF38B, MRPL49, IRF4, JMJD1C, MT-CYB, RELN, LSM14B, GRID2IP, NFIC, TFIP11, CCDC142, IFFO2, SLCO3A1, GGNBP2, ZNF691, STARD7, SACS, DIPK2A, SPPL3, SMARCC1, TP53INP1, MED28, GBP2, MGAT4B, FBXW2, RRP8, HDAC5, SETD2, PANK3, DNAJB4, LGR4, PCDHGA2, SAMD1, AHI1, PGPEP1, ZNF616, ATP5MC1, NUP58, RBAK, RPL35, RPS19, MATR3, MED26, BACE2, PTGR2, WDR26, MYO1C, EGFR, RAD23B, SCRIB, SOS2, DPP9, DRAXIN, NUP210, STOM, CYCS, MYL6, TXLNG, CSNK1G3, NSD1, SRSF10, ARCN1, SRCAP, SPIN1, DDOST, ZNF121, WDR43, SOCS3, MT-ND2, ZNF451, RAB3B, MLF2, PURA, GBA1, SMURF1, ACTR2, GNA11, SCARB1, FZD3, BACH2, SLC39A10, EIF5B, CD46, TAF6, NOL6, TBL1XR1, ERCC3, MRI1, PABPC4, AMER1, APOOL, PAICS, VANGL1, TICRR, FLVCR2, BFAR, ISY1, TTN, ABCA1, SEPHS1, PTGER4, RARA, AP3B1, RANBP9, CDKN1A, ASPM, CHD3, MCM5, ADRB2, HMG20A, ARHGEF6, SERTAD2, BRPF3, EIF5A2, ELOA, DAG1, FAM32A, ZRANB3, ULK2, PCDHGA10, NR4A1, B4GALT5, GLA, CACNA2D1, TNIP1, BCL7A, SEC31A, SRPRA, PPIB, TMED10, ANXA7, PLEKHF2, RAB27A, GPN2, ERVMER34-1, COX15, CTPS1, JUNB, ARID4B, NUP188, WDR46, SUZ12, GDI2, DENND4B, WDPCP, USP38, PCDHGA7, RSBN1L, POU2AF1, SCAF11, CTSD, IFIH1, PCDHGB7, SP1, GPR157, REST, KIF5B, SEH1L, CIAO2A, CNDP2, KDM5B, GLCCI1, CHAC1, KIF13B, NCOA3, PEG10, COMMD9, API5, APLP2, E2F3, CDCA7, CUL2, MSH6, RAB3GAP2, USP10, NONO, RYR2, TTL, LMBR1, MRPL14, MAP1LC3B2, USP7, FGD4, MED13, EIF2AK3, ATP1A1, DHX29, CHD7, CCT8, LCLAT1, KDM3A, ANAPC16, SIK1, ARID5B, EEF1G, RAD54L2, CSRP1, GLYR1, RNF19B, MLEC, SMC1A, METTL1, NIPBL, FHIP2A, DEGS1, SMCR8, ZC3H11A, SETDB1, RTF1, IRS2, POLR3A, HIPK2, SWT1, DNMT3A, DDHD2, NFAT5, PEA15, TNRC6B, MT-ND1, LPCAT1, FBXO28, CTC1, HELZ, NACC1, PRRT1, A1CF, JARID2, RESF1, EPB41L3, STIM2, CCT2, RFK, ZNF506, XRN1, FTCD, PTGR3, MYO1F, OAS3, KAT2B, ATP11B, ZNF318, VAPB, TSKU, RRP36, ZNF439, POU4F3, MYBL1, ELOVL5, IFNAR1, HIVEP2, METTL2B, PPP3R1, RBM25, PCDHGA4, TMF1, PARD3B, ZNF347, PUS10, LMNB2, YWHAE, DUSP14, CCR1, PAK3, USP31, CTDP1, FRYL, C6orf89, CAPRIN1, RPS17, VAC14, TNIK, LYPLA1, GJD3, HOOK1, ZNF281, PHKB, HACD4, KIAA1586, GATM, MRPS35, MSL2, DCP1B, UBQLN1, KLHDC10, WASL, TSC22D4, ANKRD50, ATP8B1, ATP13A1, PTPN12, PGBD4, GPR155, ADRA2A, KREMEN1, OPA1, COL9A2, SLC1A1, SLC6A1, KIF15, HSP90AB1, LYRM7, FASTKD1, PPP1R15B, SLC4A7, EMP1, HMGCR, DTL, RPRD2, EIF4G2, SACK1D, TSLIG2, BCL2, EP300, ZFHX3, ZNF124, RREB1, ADD1, ZNF732, GADD45A, BTG2, CD59, UBE2O, RMC1, MLXIP, IQGAP1, HNRNPUL1, PHLDB2, RBM27, NLK, THBS2, DOLPP1, PPP2R2A, CDC40, RCAN3, ZNF101, SF1, RBMS1, FOXP2, EIF2AK1, SETD7, GSPT1, DDX21, TASOR, CDK6, FGB, ZNF462, CCR5, HPS6, UBE3A, CHST15, CPT1A, PLXNB2, SPATS2L, TCF20, UFC1, SREK1, EZR, ZBTB1, NOVA2, DNAJC25, SET, PFAS, ZNF664, ASAP1, VAMP3, CMBL, PGD, SESN3, BEX3, CCDC25, CUX1, SDCBP, PRPF8, CEBPZOS, FMNL2, TRIM72, PCDHGA9, ATXN3, ARHGAP26, POP7, STMN1, PITX1, NCOA2, RPS2, CLTC, UQCRC2, VPS13B, CRIM1, AHNAK, FAM120C, MRPS31, KRR1, SLC4A1AP, EGR4, EEF1B2, RANBP10, QSOX1, YTHDC1, BAZ2B, SEPHS2, ACIN1, ZFYVE26, KLHL15, ABI3BP, SLC26A2, GPI, ZNF675, COX6C, TPT1, KIAA0586, GK5, TRMT9B, MTHFD2, EIF4ENIF1, DDI2, UBN2, GNE, GATAD2A, TAX1BP1, ATP13A3, DKK1, ZNF714, PLPP1, NCOA1, ZNF414, ZNF41, ATP9A, DEPDC1, EIF5, ATG2B, GLUD2, ELAVL1, MACO1, PIAS4, AEN, JPH1, ZEB1, ELAPOR2, CPNE8, CLIP1, WDR47, HIVEP1, FRAT2, STK38, ZNF680, ZFP30, HERPUD1, STAU1, SLC30A7, ZFP36L1, ASF1B, NTMT1, ELF1, ACBD5, MAML1, GUK1, MGAT5, PXDN, SIKE1, CSTB, DDX39B, FAM111B, RNF167, ZNF730, DERL1, TRMT10B, ROBO1, PCDHGA8, MBNL1, TIAL1, ARID1A, SGPP2, WDR19, TNFAIP8, STIP1, MYO6, TRAPPC1, DENND1A, PARP4, UBE2D1, CNIH1, ZNF200, ZNF573, UBE2D3, KATNBL1, ANXA5, BMP8B, LIMA1, UQCR11, TTC27, PHF20, CD53, GPRC5A, MYH9, ATRN, WDR44, ARHGAP21, TBC1D14, DIS3L, MGA, NOSIP, CCDC6, DPP8, DDB1, FXN, GOT1, ZNF687, RDH11, SDC1, PRMT5, ICA1L, TLE2, ZFP91, IGF2R, PLEKHA2, BCKDHA, BBS7, SLC11A2, NPAT, CAVIN1, AGO4, CABIN1, DNAJC10, CRKL, TANC2, OXR1, FLVCR1, IPO9, PPP1R12A, XPO7, RNFT2, RBM28, HSP90AA1, DUSP16, TTPAL, ZNF724, ANKRD28, TOP1, UBA2, IFIT2, CAP1, HAUS2, INTS6, ZFP36, MTOR, MAVS, UBE2K, CALM2, EXOSC10, POLR2C, OTUD6A, COL19A1, PRIMPOL, BIRC2, INSIG1, COQ3, GABARAPL2, COPZ1, ZNF267, MYLIP, SCYL1, KIAA0232, ZBTB47, EIF2D, FAM193A, OTUD1, TRIO, ZNF354B, MAMLD1, KBTBD2, TOR2A, EIF4G1, ZMYM3, PICALM, TFB1M, ILF3
Column: 41416_2026_3521_MOESM2_ESM.xlsx-hsa-miR-193b-5p-Gen

Paper: PMC13675211 (part 1 of 4)
